Source: Rummagene, which extracts columns of genes from supplementary tables. Genes are given as human symbols even where the study used another organism, and not in the table's order.

Genes (5): EIF4E3, MMP2, MMP7, GAPDH, PCNA
Column: mmc3.xlsx-Sheet1-Supplementary_Table_2_Antibody_information

Paper: PMC11087954
